Source: Rummagene, which extracts columns of genes from supplementary tables. Genes are given as human symbols even where the study used another organism, and not in the table's order.

Genes (40): B3GNT6 ANO7 TPD52L2 LRRIQ4 ADAM2 PLD1 VAV2 SMYD5 PSMC4 POLDIP2 NEURL1 GNE CCT7 RAP1GAP BCL2L12 SMIM14 FAM241B AIFM2 HEPACAM2 ATIC FAM174B REP15 COPRS SLC25A39 LRRC20 GNPDA1 ARFGEF3 CCDC60 STXBP5 GALNT8 RHBDL3 GRINA BIN1 TMEM210 CHCHD6 RUVBL1 TCN1 SAE1 IFITM3 CAPN9
Column: jcav14p1607s1.pdf-0-ID_1
Caption: Supplementary tables  Click here for additional data file

Genes (41): DENND1B BMPR1B APAF1 FAM241B B3GNT6 EVI5 STXBP5 COTL1 TYSND1 REP15 CD81 CCNJL CLCA1 PSME3 SCAMP1 USP53 DENND11 AFF1 RALGPS2 EDEM3 CHD9 DSG2 FAM167A NFS1 SEC24A CREB3L1 ABCA5 GALNT7 MFSD6 ZBTB7C LPCAT2 GCC2 KIAA0319L PCSK1 ADGRL3 SLC35B3 CCDC62 TPD52L1 TSPAN13 SHC2 LRBA
Column: jcav14p1607s1.pdf-4-ID
Caption: Supplementary tables  Click here for additional data file

Genes (39): H2AC14 ZNF460 REP15 H4C4 H3C8 H2BC13 H4C8 H3C12 H2AC4 H2AC13 H3C7 H4C5 H4C2 H2BC11 H1-3 H2BC18 H1-4 H2AC21 PAEP H2AC7 H2AC11 H2BC17 H2AC8 H2AC16 GPR83 H3C1 H3C3 H2BC3 H4C3 H4C13 H2AC20 NNAT H2AC12 H2AC17 H1-5 H3C4 H2BC14 H3C2 H3C11
Column: jcav14p1607s1.pdf-31-ID
Caption: Supplementary tables  Click here for additional data file

Genes (42): CTAG2 SLC4A10 PAK5 PRLHR SLIT1 CLPS CD70 TTC29 RETNLB JPH3 FABP2 RIMS4 KRT6A TBR1 EEF1A2 GP2 ZMAT4 KRT81 TAS2R46 H2BC26 TRIM71 RNF17 BEST2 CDKL4 CHRNB2 FGF8 CYP3A4 SLC38A11 IL17C ADAM2 PCDHGA8 KCNF1 PLPPR3 LCE3D SOHLH2 CBLN4 FGF19 ALDH1A2 DDIT4L PRSS1 NPY1R DUSP9
Column: jcav14p1607s1.pdf-31-ID_1
Caption: Supplementary tables  Click here for additional data file

Genes (45): H2BC9 H1-1 SFTPC TRPA1 TFAP2B CRCT1 KCNQ2 BTBD18 DCAF4L2 UGT3A1 CALCB TAS2R30 DPYSL5 H4C1 CLPSL1 EZHIP MYBPC3 H1-2 UGT2B4 H3C10 IGDCC3 KRTAP4-6 AMBN FCGBP GPR22 CHRNA4 ZBTB20 H3C13 H4C16 SLC16A7 GALP GPR50 CACNG6 SOHLH1 TCAP LHX3 CPA1 H2BC15 SELENOP LIPC FSIP2 CLCA2 PNMT SYNGR4 CLDN6
Column: jcav14p1607s1.pdf-32-COLEC10
Caption: Supplementary tables  Click here for additional data file

Genes (45): TAS2R43 MAEL AMER3 MMP13 UROC1 NTN3 GDF10 CALB1 MYT1L MROH2B TRPM3 APOF GPR52 GAL KRT3 LGALS14 ZPBP2 CLDN19 PSG9 CTRC BMP3 RS1 LRRTM1 KIRREL2 GPR15 CLDN8 SEMG2 C11orf21 DEFA6 ITLN2 C1QL4 FAM153A CCKBR CNTNAP4 NEBL C19orf81 CELF3 CCDC190 NTSR1 IDO1 FGF21 HCN4 PHF21B PCSK2 DNASE1L3
Column: jcav14p1607s1.pdf-32-TMEM249
Caption: Supplementary tables  Click here for additional data file

Genes (45): FOXR2 NMRK2 CTRB2 HEPACAM2 CHRND CELA2A PTGER2 CHRNA2 H4C12 PRH2 CALCA CHGB KLHL32 RASD1 UNCX NEUROD4 B3GNT6 PNLIP H4C11 CTRB1 NRAP KIF1A SEZ6L FER1L6 HTR3C LRRN3 ATP2B3 WNT3A AIRE POU5F2 NEUROD2 TUBA3C LRRTM2 NXPE2 ADAD2 SLC6A15 PPP1R17 ANO7 HRH3 KRT78 SBK2 CLMB CNBD2 GRIP2 CT45A1
Column: jcav14p1607s1.pdf-33-GALNTL6
Caption: Supplementary tables  Click here for additional data file

Genes (44): FOXN4 SAA2 FAM181B BBOX1 CAMKV GABRP ANXA8 MAGEA10 PRAME IL17REL AQP5 CELA3B CD200R1L FAM216B CES1 ADGRA1 CHRNA9 MUCL3 SAA2-SAA4 KRTAP1-1 SALL3 SH3GL3 TF UNC5D KRT13 RPRML ZIC4 DCT MEP1B PGC PRSS21 KRT6C H3C14 KLK6 CATSPER4 CLEC2A ATP6V0A4 RPRM KLK13 ZFR2 ERVW-1 SCRT2 AMY2A SULT1E1
Column: jcav14p1607s1.pdf-33-OBP2A
Caption: Supplementary tables  Click here for additional data file

Genes (43): CHST8 LMX1A PNLDC1 LRP1B CRP COL20A1 CHST5 ST6GALNAC1 C16orf54 SCG3 AQP3 ALOX15B PRSS56 IFNK CACNG7 COX8C HPR ABCA4 SHISA7 PPBP OBP2B P2RY4 SEZ6 SLC6A3 CBFA2T3 TCHH MYL3 RGS13 SLC38A8 RBM44 MSMB NEURL1 CAPN9 UTS2B H4C6 TPSG1 TAS2R13 FBXO2 ARHGAP36 F7 FABP3 SFTPA1 AKAIN1
Column: jcav14p1607s1.pdf-34-GALNT8
Caption: Supplementary tables  Click here for additional data file

Genes (45): SYT4 INHA TYR SLC38A3 DCHS2 LRRC14B INSL5 LCN6 SLC17A8 LYPD2 CT45A10 ZFP42 HCAR1 GOLGA6L2 NKX2-5 LOC102723475 HYDIN USP26 FOXL2 CNGA3 OR1N2 VSTM2A MAGEC1 TMIGD1 DLX3 KLF14 ZSCAN10 TLX3 SSX5 FTCD AP3B2 CYP2W1 PYY PRB2 B4GALNT2 S100G PCDHB8 REG4 PRMT8 SH3GL2 COL2A1 SLC7A14 CRHR1 OTOP2 KRTAP3-1
Column: jcav14p1607s1.pdf-34-ATCAY
Caption: Supplementary tables  Click here for additional data file

Genes (45): GLYATL2 CYP1A1 SPRR2B TMPRSS11D PRSS48 SERPINB13 ZNF479 FGL1 VSIG1 DLX5 KRT31 SAA1 RHBDL3 BTN1A1 SLC8A3 KCNJ13 HSF5 TMEM61 FGF6 KRT37 RASL10B GSTA1 ASPNAT DSG1 ZDHHC22 HTR3E SLC4A4 ALK FAM177B TMEM213 KIF19 SLITRK1 CRNN ITLN1 LUZP2 MAGEB1 CCDC83 ZNF578 TAAR1 COL26A1 KLK4 IRGM NR0B1 C20orf204 ATOH1
Column: jcav14p1607s1.pdf-35-SI
Caption: Supplementary tables  Click here for additional data file

Genes (44): OVCH1 FZD10 REG3G LKAAEAR1 SEC14L4 LRRC53 KRTAP13-2 CELA3A SORCS3 ANKRD34C ACTL6B SFTPB CTXND1 NOTUM IGFALS PBOV1 TKTL1 VSTM2B KRT4 SCGB3A2 CDC20B AFP HBZ SLC36A2 DLK1 SCGB1A1 RLBP1 GFY KRT5 AQP4 GUCA2B SLITRK6 SULT2A1 LIPF GNAT3 BEST3 ATP12A CPA2 SAA4 BHLHA9 KLRG2 AHSG RPTN DMRT3
Column: jcav14p1607s1.pdf-35-UGT2B17
Caption: Supplementary tables  Click here for additional data file

Genes (45): CLCA1 OGDHL CCDC60 TCN1 LYPD8 VSIG2 EMX2 PDYN SLC1A6 PRODH2 KRT14 SLC26A9 IGF2 CPLX2 KRT38 ZG16 TPH1 RHBG NCAN PAGE2 EPHB6 MIA TSPAN32 CRISP3 IL36G MUC21 CDH22 TMEM229A TAS2R50 IRX4 RPE65 TP63 SLC7A10 DGKB JCHAIN GNG13 TMEM210 CLCA4 PCDHA1 TMCO2 SPRR2E SCGB2A1 SHISA3 IL1RAPL2 CHST13
Column: jcav14p1607s1.pdf-36-CER1
Caption: Supplementary tables  Click here for additional data file

Genes (45): PROK1 SERPINA9 NDST4 GC FAM25A PTF1A NKX6-3 HSPB3 SOAT2 KRT24 SPATA22 DMRT1 LIN28B PRR9 KRT35 DEFA5 KRT32 SLC18A3 L1TD1 ZIC1 GCG CPN1 LIN28A TRDN GAD2 MS4A12 TCP11 BRDT HSD3B2 TRPM1 XAGE2 CCL25 MAGEB17 MUC15 MYOC GPHA2 CA1 PAX4 IVL DRD5 BPIFB2 SLURP1 GALNT13 APOB PIP
Column: jcav14p1607s1.pdf-36-MYBPHL
Caption: Supplementary tables  Click here for additional data file

Genes (14): CTNNA2 CDH12 IGF2BP1 GLP1R COX7B2 NTRK3 CHRNA7 PLSCR5 RGN POU3F2 MLN NEUROD1 MMP8 CALML5
Column: jcav14p1607s1.pdf-37-MGAT5B
Caption: Supplementary tables  Click here for additional data file

Genes (13): HOXC13 MAGEA9B NTS HOXC12 HBE1 CDH9 SSX1 SAGE1 DAZ1 SP9 BPIFB4 RHAG XKR7
Column: jcav14p1607s1.pdf-37-MT4
Caption: Supplementary tables  Click here for additional data file

Genes (28): GLYATL2 ATOH1 CLCA1 GPR83 UNC5D VSTM2A MUCL3 APOF COLEC10 PNLDC1 GFY COX8C LUZP2 GPR15 SLC38A8 HOXC13 KRT3 GCG PAGE2 ITLN2 CPN1 C19orf81 REP15 H2BC17 H4C6 ITLN1 B3GNT6 FTCD
Column: jcav14p1607s1.pdf-43-ID
Caption: Supplementary tables  Click here for additional data file

Paper: PMC10266242
